Paper: PMC9395603
Gene lists read by software from the paper's tables and supplementary files (Rummagene). Names were converted to human gene symbols, whatever the organism studied; row order is not kept.

Column: fgene-13-884348.nxml--Gene
Caption: genes and CAI (Figure 2) was performed. CAI value of genes is given in (**Table 3**)  CAI values of the genes envisaged in the studySETXSIGMAR1SNCASNCBSOD1SORL1SPG11SQSTM1TARDBPTREM2TYROBPUBQLN2VCPVPS13AXPR1—
Genes (16): EIF4G1, CSF1R, CTSF, CHMP2B, C19orf12, CHCHD10, CLCN5, FUS, CP, ANG, CLCN3, C9orf72, ALS2, APP, ERBB4, CTSD

Column: fgene-13-884348.nxml--Gene_1
Genes (16): PDGFB, NOTCH3, GRN, NPC2, PDGFRB, PSEN1, SERPINI1, PRKAR1B, NPC1, HNRNPA1, PRNP, ITM2B, PSEN2, OPTN, PPT1, MAPT

Column: fgene-13-884348.nxml--Gene_2
Genes (15): VPS13A, TYROBP, SNCB, TARDBP, SORL1, SNCA, XPR1, VCP, SIGMAR1, TREM2, SPG11, SETX, UBQLN2, SOD1, SQSTM1
